Paper: PMC12383614
Source: Rummagene, which extracts columns of genes from supplementary tables. Genes are given as human symbols even where the study used another organism, and not in the table's order.

Column: biomedicines-13-02015.nxml-Table_1-Variant
Genes (5): ALOXE3 KRT10 PERP GJB2 STS
